Paper: PMC7012438
Source: Rummagene, which extracts columns of genes from supplementary tables. Genes are given as human symbols even where the study used another organism, and not in the table's order.

Column: pone.0228737.s002.docx-0-Gene_nearby
Caption: independently predicting ALP and 26 SNPs independently predicting GGT at genome-wide significance were obtained (**S2 Table**)  Single nucleotide polymorphisms (SNPs) with potential pleiotropic effects other than via the specific liver enzyme from Ensembl, GWAS Catalog, and potential confounders from UK Biobank.(DOCX)  Click here for additional data file
Genes (22): ABCB11 ABO ATP8B1 CD276 CDH6 CEPT1 CPN1 DLG5 DYNLRB2 EXOC3L4 FUT2 ITGA1 MICAL3 MLIP MLXIPL NEDD4L PPP1R3B RORA SLC2A2 ST3GAL4 TRIB1 ZNF827
